Source: Rummagene, which extracts columns of genes from supplementary tables. Genes are given as human symbols even where the study used another organism, and not in the table's order.

Genes (39): AK5 AK7 ATP5F1D ATP5MC1 ATP5MF BRCA1 BRCA2 COX18 COX5A DCLRE1C DHODH FAAP24 FANCD2 FANCG FEN1 IFNA1 IFNA10 IFNA14 IFNA16 IFNA2 IFNA21 IFNA4 IFNA6 IFNA7 IFNA8 IFNB1 NBN NDUFA9 NDUFB5 NDUFB6 NDUFC1 NDUFS3 NDUFS6 NDUFS7 RAD51D RRM1 RRM2 SDHA UQCRFS1
Column: thnov11p7527.nxml--Gene
Caption: Hubel et al. 2. RNA was reverse transcribed with iScript™ Reverse Transcription Supermix (Bio-Rad, **1**)  Primers used in the qPCRNDUFA9NDUFB5NDUFB6NDUFC1NDUFS3NDUFS6NDUFS7SDHAUQCRFS1COX5ACOX18ATP5DATP5G1ATP5J2AK5AK7DHODHRRM1RRM2FEN1DCLRE1CNBNFANCD2FANCGFNACIFAAP24BRCA1BRCA2RAD51DIFNA1IFNA2IFNA4IFNA6IFNA7IFNA8IFNA10IFNA14IFNA16IFNA21IFNB118S

Paper: PMC8210599
